Paper: PMC10668613
Gene lists read by software from the paper's tables and supplementary files (Rummagene). Names were converted to human gene symbols, whatever the organism studied; row order is not kept.

Column: tvst-12-11-24.nxml--Gene
Caption: were treated with Luxturna for RPE65-mediated LCA. These 5 studies are grouped together in **Table 1**  Study Characteristics for Registered Trials and Post-Market Surveillance StudiesRPE65GUCY2DCHM/REP1ND4sFLT-1MERTKRPGRRS1CNGA3CrimsonR
Genes (7): CNGA3 GUCY2D MERTK MT-ND4 RPE65 RPGR RS1
